Paper: PMC10943971
Source: Rummagene, which extracts columns of genes from supplementary tables. Genes are given as human symbols even where the study used another organism, and not in the table's order.

Column: mmc3.xlsx-Table_S4-Unnamed_1
Genes (1349): A4GALT, AACS, AADAT, AANAT, AARS2, AASDHPPT, AASS, ABHD14A-ACY1, ABO, ACAA1, ACAA2, ACACA, ACACB, ACAD8, ACADL, ACADM, ACADS, ACADSB, ACADVL, ACAT1, ACAT2, ACER1, ACER2, ACER3, ACHE, ACLY, ACO1, ACO2, ACOT1, ACOT2, ACOT4, ACOT7, ACOT8, ACOX1, ACOX2, ACOX3, ACP1, ACP2, ACP5, ACSBG1, ACSBG2, ACSF3, ACSL1, ACSL3, ACSL4, ACSL5, ACSL6, ACSM1, ACSM2A, ACSM2B, ACSM3, ACSM4, ACSM6, ACSS1, ACSS2, ACSS3, ACY1, ACYP1, ACYP2, ADA, ADCY10, ADCY2, ADCY3, ADCY4, ADCY5, ADCY8, ADCY9, ADH1A, ADH1B, ADH1C, ADH4, ADH5, ADH6, ADH7, ADI1, ADK, ADO, ADPGK, ADPRM, ADSL, AFMID, AGA, AGL, AGMAT, AGPAT1, AGPAT2, AGPAT3, AGPAT4, AGPAT5, AGPS, AGXT, AGXT2, AHCY, AHCYL1, AHCYL2, AK1, AK2, AK3, AK4, AK7, AK8, AK9, AKR1A1, AKR1B1, AKR1B10, AKR1C2, AKR1C3, AKR1C4, AKR1D1, AKR7A2, AKR7A3, ALAD, ALAS1, ALAS2, ALDH18A1, ALDH1A1, ALDH1A2, ALDH1A3, ALDH1B1, ALDH1L1, ALDH1L2, ALDH2, ALDH3A1, ALDH3A2, ALDH3B1, ALDH3B2, ALDH4A1, ALDH5A1, ALDH6A1, ALDH7A1, ALDH8A1, ALDH9A1, ALDOA, ALDOB, ALDOC, ALG1, ALG10, ALG10B, ALG11, ALG12, ALG13, ALG14, ALG2, ALG5, ALG6, ALG9, ALOX12, ALOX12B, ALOX15, ALOX5, ALPI, ALPL, ALPP, AMACR, AMD1, AMDHD1, AMDHD2, AMPD2, AMPD3, AMT, AMY1B, AMY1C, AMY2B, ANPEP, AOC2, AOC3, APIP, APRT, ARG1, ARG2, ARSA, ASAH1, ASAH2, ASH1L, ASL, ASMT, ASNS, ASPA, ASPNAT, ASRGL1, ATIC, ATP12A, ATP6V0A1, ATP6V0A2, ATP6V0A4, ATP6V0B, ATP6V0C, ATP6V0D1, ATP6V0D2, ATP6V0E1, ATP6V0E2, ATP6V1A, ATP6V1B1, ATP6V1B2, ATP6V1C1, ATP6V1C2, ATP6V1D, ATP6V1E1, ATP6V1E2, ATP6V1F, ATP6V1G2, ATP6V1H, AUH, AZIN2, B3GALNT1, B3GALNT2, B3GALT4, B3GALT5, B3GAT2, B3GAT3, B3GNT2, B3GNT4, B3GNT5, B3GNT6, B4GALNT1, B4GALNT3, B4GALNT4, B4GALT1, B4GALT3, B4GALT4, B4GALT5, B4GALT6, B4GALT7, B4GAT1, BCAT2, BCKDHA, BCKDHB, BCO1, BDH1, BDH2, BHMT, BHMT2, BLVRA, BLVRB, BPNT1, BTD, C1GALT1, C1GALT1C1, CA12, CA13, CA14, CA2, CA3, CA5A, CA5B, CA6, CA7, CA8, CA9, CAD, CAMKMT, CANT1, CARS2, CAT, CBR1, CBR3, CBR4, CBS, CDA, CDIPT, CDO1, CDS1, CDS2, CEL, CEPT1, CERK, CERS1, CERS2, CERS3, CERS5, CERS6, CES2, CH25H, CHAC2, CHAT, CHDH, CHIA, CHIT1, CHKA, CHKB, CHPF, CHPF2, CHPT1, CHST1, CHST10, CHST11, CHST12, CHST13, CHST14, CHST15, CHST2, CHST3, CHST4, CHST6, CHST7, CHST8, CHST9, CHSY1, CHSY3, CKM, CKMT1A, CKMT1B, CKMT2, CMAS, CMPK1, CMPK2, CNDP2, COASY, COLGALT1, COMT, COQ2, COQ3, COQ5, COQ6, COQ7, COX10, COX11, COX15, COX17, COX20, COX4I1, COX4I2, COX5A, COX5B, COX6A1, COX6A2, COX6B1, COX6C, COX7A1, COX7A2, COX7A2L, COX7B, COX7B2, COX7C, COX8A, COXFA4, COXFA4L2, CP, CPOX, CPS1, CPT1B, CPT1C, CPT2, CRLS1, CRYL1, CS, CSAD, CSGALNACT1, CSGALNACT2, CTH, CTPS1, CYB5R1, CYB5R2, CYB5R3, CYB5R4, CYB5R5, CYC1, CYCS, CYP11B1, CYP17A1, CYP1A2, CYP1B1, CYP24A1, CYP26A1, CYP26B1, CYP26C1, CYP27A1, CYP27B1, CYP27C1, CYP2A13, CYP2A6, CYP2A7, CYP2B6, CYP2C8, CYP2C9, CYP2D6, CYP2E1, CYP2F1, CYP2J2, CYP2R1, CYP2S1, CYP3A4, CYP3A5, CYP3A7, CYP46A1, CYP4F3, CYP51A1, CYP7B1, DAD1, DAO, DARS2, DBH, DBT, DCK, DCT, DCTD, DCTPP1, DCXR, DDC, DDO, DEGS1, DEGS2, DERA, DGAT1, DGAT2, DGKA, DGKB, DGKD, DGKE, DGKG, DGKH, DGKQ, DGKZ, DHCR24, DHCR7, DHDDS, DHDH, DHFR, DHODH, DHRS11, DHRS3, DHRS4, DHRS4L2, DHRS9, DHTKD1, DLAT, DLD, DLST, DMGDH, DNMT1, DNMT3A, DNMT3B, DOLK, DOLPP1, DOT1L, DPAGT1, DPM1, DPM2, DPM3, DPYS, DSE, DTYMK, DUT, EARS2, ECHS1, ECI1, ECI2, EHHADH, EHMT1, EHMT2, ELOVL1, ELOVL2, ELOVL3, ELOVL4, ELOVL5, ELOVL6, ELOVL7, ENGASE, ENO1, ENOPH1, ENOSF1, ENPP2, ENPP3, ENPP4, ENTPD1, ENTPD2, ENTPD3, ENTPD4, ENTPD5, ENTPD6, ENTPD8, EOGT, EPHX1, ETHE1, ETNK1, ETNK2, ETNPPL, EXT1, EXT2, EXTL1, EXTL2, EXTL3, EZH1, EZH2, FAH, FAHD1, FARS2, FARSA, FARSB, FASN, FBP1, FDFT1, FDPS, FECH, FH, FHIT, FIG4, FKRP, FKTN, FLAD1, FMO2, FMO3, FMO4, FMO5, FNTB, FOLH1, FPGS, FPGT, FTCD, FUCA1, FUCA2, FUT1, FUT2, FUT3, FUT4, FUT5, FUT6, FUT7, FUT8, FUT9, FXN, G6PC3, G6PD, GAA, GAD1, GAD2, GADL1, GAL3ST1, GALE, GALK1, GALK2, GALM, GALNS, GALNT1, GALNT10, GALNT11, GALNT12, GALNT13, GALNT14, GALNT15, GALNT16, GALNT18, GALNT2, GALNT3, GALNT4, GALNT5, GALNT6, GALNT7, GALNT8, GALNTL5, GALNTL6, GAMT, GANAB, GANC, GAPDH, GAPDHS, GART, GATB, GATC, GATM, GBA1, GBA2, GBE1, GBGT1, GCAT, GCDH, GCH1, GCK, GCLC, GCLM, GCNT1, GCNT2, GCNT3, GCSH, GDA, GDPD1, GDPD3, GFPT1, GFPT2, GGCT, GGCX, GGH, GGPS1, GGT1, GGT5, GGT6, GGT7, GK, GK2, GLA, GLB1, GLCE, GLDC, GLO1, GLS, GLS2, GLUD1, GLUD2, GLYCTK, GMDS, GMPPA, GMPPB, GMPR, GMPR2, GMPS, GNE, GNMT, GNPAT, GNPDA1, GNPDA2, GNPNAT1, GOT1, GOT1L1, GOT2, GPAM, GPCPD1, GPD1, GPD1L, GPD2, GPHN, GPI, GPLD1, GPT, GPT2, GPX1, GPX2, GPX4, GPX5, GPX7, GPX8, GRHPR, GSR, GSS, GSTA2, GSTA3, GSTK1, GSTM2, GSTM4, GSTM5, GSTO1, GSTO2, GSTP1, GSTZ1, GUCY1A2, GUCY2D, GUK1, GXYLT1, GYG1, GYS1, GYS2, H6PD, HAAO, HADH, HADHA, HADHB, HAGH, HAO1, HARS2, HCCS, HDDC2, HDDC3, HEPH, HEPHL1, HEXA, HEXB, HEXD, HGD, HGSNAT, HIBADH, HIBCH, HK1, HK2, HK3, HKDC1, HLCS, HMBS, HMGCL, HMGCLL1, HMGCR, HMGCS1, HMGCS2, HMOX1, HMOX2, HNMT, HPD, HPGDS, HPRT1, HPSE, HPSE2, HS2ST1, HS3ST1, HS3ST5, HS6ST1, HSD11B1, HSD11B1L, HSD11B2, HSD17B1, HSD17B10, HSD17B12, HSD17B2, HSD17B3, HSD17B4, HSD17B6, HSD17B7, HSD17B8, HSD3B1, HSD3B7, HYAL1, HYAL2, HYAL3, HYAL4, HYKK, IARS2, ICMT, IDH1, IDH2, IDH3A, IDH3B, IDH3G, IDI1, IDNK, IDO1, IDS, IDUA, IL4I1, IMPA1, IMPA2, IMPDH1, IMPDH2, INMT, INPP4A, INPP5A, INPP5B, INPP5D, INPP5E, INPP5F, INPP5J, INPP5K, INPPL1, IPMK, IPPK, ISYNA1, ITPA, ITPK1, ITPKA, ITPKB, ITPKC, IVD, KDSR, KHK, KMO, KMT2A, KMT2B, KMT2D, KMT2E, KYNU, L2HGDH, LACC1, LANCL1, LAP3, LARS2, LBR, LCAT, LCLAT1, LCT, LDHA, LDHAL6A, LDHB, LDHD, LFNG, LHPP, LIAS, LIPA, LIPG, LIPT1, LIPT2, LPCAT1, LPCAT2, LPCAT3, LPCAT4, LPGAT1, LPIN2, LPL, LRAT, LRTOMT, LSS, LTA4H, LYPLA1, MAN1A1, MAN1A2, MAN1B1, MAN1C1, MAN2A1, MAN2A2, MAN2B2, MAN2C1, MANBA, MAOA, MAOB, MARS2, MAT2A, MAT2B, MBOAT1, MBOAT2, MBOAT7, MCAT, MCCC1, MCCC2, MCEE, MDH1, MDH2, ME1, ME2, ME3, MECR, MFNG, MGAM, MGAT2, MGAT3, MGAT4A, MGAT4B, MGAT4C, MGAT4D, MGAT5, MGAT5B, MGLL, MGST1, MGST2, MGST3, MIF, MINPP1, MIOX, MLYCD, MMAB, MOCOS, MOCS2, MOGAT1, MOGAT2, MOGAT3, MOGS, MPI, MPPE1, MPST, MSMO1, MTAP, MTFMT, MTHFD1, MTHFD1L, MTHFD2, MTHFD2L, MTHFS, MTM1, MTMR1, MTMR14, MTMR2, MTMR4, MTMR6, MTMR7, MTR, MVD, MVK, NADK, NADK2, NADSYN1, NAGA, NAGLU, NAGS, NAMPT, NANP, NANS, NAPRT, NARS2, NAT1, NDST1, NDST2, NDST3, NDUFA1, NDUFA10, NDUFA11, NDUFA12, NDUFA13, NDUFA2, NDUFA3, NDUFA5, NDUFA6, NDUFA7, NDUFA8, NDUFA9, NDUFAB1, NDUFB1, NDUFB10, NDUFB11, NDUFB2, NDUFB3, NDUFB4, NDUFB5, NDUFB6, NDUFB7, NDUFB8, NDUFB9, NDUFC1, NDUFC2, NDUFS1, NDUFS2, NDUFS3, NDUFS4, NDUFS5, NDUFS6, NDUFS7, NDUFS8, NDUFV1, NDUFV2, NDUFV3, NEU1, NEU3, NFS1, NIT2, NME1, NME1-NME2, NME2, NME3, NME4, NME6, NME7, NMNAT1, NMNAT3, NMRK1, NMRK2, NNMT, NNT, NOS1, NOS3, NPR1, NPR2, NQO1, NSD1, NSDHL, NT5C, NT5C1B, NT5C2, NT5C3A, NT5E, NT5M, NTPCR, NUDT2, NUDT5, NUDT9, NUS1, OAT, OCRL, ODC1, OGDH, OGDHL, OGT, OPLAH, OTC, OXCT1, OXCT2, OXSM, P4HA1, P4HA2, PAFAH1B1, PAFAH1B2, PAFAH1B3, PAFAH2, PAICS, PANK1, PANK2, PANK3, PAPSS1, PARS2, PC, PCBD1, PCBD2, PCCA, PCCB, PCK1, PCK2, PCYOX1, PCYT1A, PCYT1B, PCYT2, PDE11A, PDE1A, PDE1B, PDE2A, PDE3A, PDE3B, PDE4A, PDE4B, PDE4C, PDE5A, PDE6A, PDE6B, PDE6G, PDE6H, PDE7A, PDE7B, PDE8A, PDE8B, PDE9A, PDHB, PDSS1, PDSS2, PDXP, PEMT, PFKFB1, PFKFB2, PFKFB3, PFKFB4, PFKL, PFKM, PFKP, PGAM1, PGAM4, PGAP1, PGD, PGK1, PGK2, PGLS, PGM1, PGM2, PGM3, PGP, PGS1, PHGDH, PHOSPHO1, PHOSPHO2, PHYKPL, PI4K2A, PI4K2B, PI4KA, PIGA, PIGB, PIGF, PIGG, PIGH, PIGK, PIGL, PIGM, PIGN, PIGO, PIGP, PIGQ, PIGS, PIGV, PIGW, PIGX, PIGZ, PIK3C2A, PIK3C2B, PIK3C2G, PIK3C3, PIK3CA, PIK3CB, PIK3CD, PIKFYVE, PIP4K2A, PIP4K2B, PIP4K2C, PIP5K1A, PIP5K1C, PIP5KL1, PIPOX, PISD, PKLR, PKM, PLA1A, PLA2G10, PLA2G12A, PLA2G15, PLA2G1B, PLA2G2A, PLA2G2C, PLA2G2D, PLA2G2F, PLA2G3, PLA2G4A, PLA2G4C, PLA2G4E, PLA2G4F, PLA2G5, PLA2G6, PLA2G7, PLB1, PLCB1, PLCB2, PLCB4, PLCD1, PLCD3, PLCD4, PLCE1, PLCG1, PLCG2, PLCH1, PLD2, PLD3, PLD4, PLOD1, PLOD2, PMM1, PMM2, PMVK, PNLIP, PNLIPRP1, PNLIPRP3, PNMT, PNP, PNPLA2, PNPLA3, PNPLA4, PNPLA6, PNPLA7, PNPO, POC1B-GALNT4, POFUT1, POFUT2, POGLUT1, POMGNT2, POMK, POMT1, POMT2, PPA1, PPA2, PPAT, PPCDC, PPCS, PPOX, PPT1, PPT2, PRDM16, PRDM2, PRDM6, PRDM9, PRDX6, PRODH, PRODH2, PRPS1, PRPS1L1, PRPS2, PSAP, PSAPL1, PSAT1, PSPH, PSTK, PTDSS1, PTDSS2, PTGDS, PTGES, PTGES2, PTGES3, PTGIS, PTGS1, PTS, PYCR1, PYCR2, PYGB, PYGL, PYGM, QDPR, QPRT, QRSL1, RARS2, RBKS, RCE1, RDH10, RDH11, RDH12, RDH13, RDH5, RETSAT, RFK, RFNG, RGN, RIMKLA, RIMKLB, RPE, RPE65, RPEL1, RPIA, RPN2, RRM1, RRM2, RRM2B, SACM1L, SARDH, SAT1, SAT2, SC5D, SCLY, SCP2, SDHA, SDHB, SDHC, SDHD, SDR16C5, SDSL, SELENBP1, SEPHS1, SEPHS2, SETD1A, SETD1B, SETD2, SETDB1, SETMAR, SGMS1, SGMS2, SGPL1, SGPP1, SGPP2, SGSH, SHMT1, SHMT2, SIRT1, SIRT2, SIRT3, SIRT4, SIRT5, SIRT6, SIRT7, SLC27A5, SLC33A1, SMOX, SMPD1, SMPD2, SMPD3, SMPD4, SMS, SMYD1, SMYD3, SOAT1, SOAT2, SORD, SPHK1, SPR, SPTLC1, SQLE, SRD5A1, SRD5A2, SRD5A3, SRM, SRR, ST20-MTHFS, ST3GAL1, ST3GAL2, ST3GAL3, ST3GAL4, ST3GAL5, ST6GAL2, ST6GALNAC1, ST6GALNAC2, ST6GALNAC3, ST6GALNAC4, ST6GALNAC5, ST8SIA1, ST8SIA5, STS, STT3A, STT3B, SUCLA2, SUCLG1, SUCLG2, SULT1E1, SULT2A1, SULT2B1, SUOX, SUV39H1, SUV39H2, SYNJ2, TALDO1, TARS2, TAT, TBXAS1, TCIRG1, TDO2, TECR, THEM5, THTPA, TK1, TK2, TKT, TKTL1, TM7SF2, TMEM86B, TMLHE, TPH1, TPI1, TPK1, TPMT, TPO, TREH, TRNAU1AP, TRNP1, TRNT1, TST, TUSC3, TXNRD1, TXNRD2, TXNRD3, TYMP, TYMS, UAP1, UAP1L1, UCK1, UCKL1, UGCG, UGDH, UGP2, UGT1A1, UGT1A3, UGT1A4, UGT1A5, UGT1A6, UGT2A3, UGT2B10, UGT2B11, UGT2B15, UGT2B28, UGT2B7, UGT8, UMPS, UPB1, UPP1, UPP2, UQCR10, UQCR11, UQCRB, UQCRC1, UQCRC2, UQCRFS1, UQCRH, UQCRHL, UQCRQ, UROS, UST, UXS1, VARS2, VKORC1, VKORC1L1, VNN1, VNN2, WARS2, XDH, XXYLT1, XYLB, XYLT1, XYLT2, YARS2, ZMPSTE24

Column: mmc4.xlsx-Table_S6-Table_S6_Related_to_Figure_4_Top_20_mutated_genes_enriched_in_each_subtype_in_the_TCGA_cohort
Genes (29): ACACA, ACACB, ADCY10, AK9, ALG13, ASH1L, CAD, CPS1, DGKK, DPYD, GUCY2F, INPPL1, KMT2A, KMT2B, KMT2C, KMT2D, LCT, MGAM, NSD1, OCRL, PI4KA, PIK3CA, PIKFYVE, PLCE1, PTEN, SETD1B, SETD2, SI, SYNJ1

Column: mmc5.xlsx-Table_S7-Table_S7_Related_to_Figure_7_Overall_Survival_Significant_Metabolic_Genes_by_The_Univariate_Cox_Regression_Analysis
Genes (427): A4GALT, AARS2, ACAA2, ACACB, ACADM, ACADS, ACAT2, ACLY, ACOT8, ACP1, ACP5, ACSBG2, ACSL5, ACSL6, ADA, ADCY2, ADCY3, ADCY4, ADCY8, ADCY9, ADH5, ADH6, ADO, ADPRM, AGA, AGL, AGPAT1, AHCYL1, AHCYL2, AK2, AK4, AK7, AK8, AKR1A1, ALAD, ALAS2, ALDH18A1, ALDH1L2, ALDH2, ALDH3A2, ALDOB, ALG12, ALG14, ALG2, ALG3, ALG5, ALG8, ALPI, AMDHD1, AMPD2, AMY1C, AOC1, AOC2, ARSA, ASAH2, ASL, ASNS, ASPNAT, ASRGL1, ASS1, ATP6V1B1, ATP6V1C2, ATP6V1G2, ATP6V1H, AWAT2, B3GALNT1, B3GALT5, B3GAT2, B3GNT2, B3GNT3, B3GNT5, B3GNT7, B4GALNT1, B4GALNT3, B4GALT1, B4GALT4, B4GALT6, BBOX1, BCKDHB, BHMT, BHMT2, CA12, CA13, CA3, CA5B, CA8, CAD, CARS2, CBS, CERS6, CHAC1, CHAC2, CHDH, CHST3, CHST6, CHST9, CKMT1A, CKMT1B, CMPK2, CNDP2, COASY, COMT, COQ3, COX4I1, COX4I2, COX7A1, COX7B, COXFA4L2, CP, CPS1, CRYL1, CTPS1, CYB5R1, CYCS, CYP11B1, CYP11B2, CYP1A2, CYP26B1, CYP27A1, CYP2D6, CYP2R1, CYP2W1, CYP46A1, CYP4F3, CYP7A1, CYP7B1, CYP8B1, DARS2, DCT, DCTD, DDC, DDOST, DEGS1, DGAT2, DGKB, DGKD, DGKE, DGKG, DHCR24, DHRS3, DNMT3A, DOLK, DOT1L, DPM1, DPM3, ECI1, EHHADH, EHMT1, ELOVL2, ELOVL3, ELOVL4, ELOVL7, ENO4, ENPP3, ENTPD3, EXTL3, EZH2, FADS2, FBP1, FMO3, FNTB, FOLH1, FPGS, FUCA1, FUT7, G6PC3, GAD1, GAD2, GALNT10, GALNT12, GALNT13, GALNT14, GALNT18, GALNT4, GALNT7, GALNT8, GALNT9, GCDH, GCK, GCNT1, GCNT3, GCSH, GFPT2, GGCX, GGH, GGT7, GLCE, GLDC, GLS, GMDS, GMPPA, GMPPB, GMPR, GMPS, GOT1L1, GOT2, GPCPD1, GPD1, GPI, GPLD1, GPX1, GPX4, GSTA2, GSTA3, GSTK1, GSTM2, GSTZ1, GUCY2C, GYS2, HADH, HEPHL1, HEXA, HGD, HIBCH, HK1, HMGCL, HMGCS1, HMOX2, HNMT, HPGDS, HPRT1, HPSE, HS3ST1, HS6ST1, HSD3B1, IDH3B, IDNK, IDS, IMPA1, INMT, INPP4A, INPP5D, INPP5K, ITPK1, ITPKA, KHK, LANCL1, LCAT, LCLAT1, LCT, LFNG, LIPG, LPCAT1, LPCAT2, LPIN2, LPIN3, LRTOMT, LYPLA1, MAN1B1, MAOB, MARS2, MAT2A, MBOAT2, MCAT, MCCC1, MDH1, ME1, MFNG, MGAT4A, MGAT4C, MGST1, MGST2, MOCS2, MOGAT3, MPST, MTHFD2, MTMR1, MVD, NADK2, NADSYN1, NAGK, NAGLU, NAMPT, NANS, NARS2, NAT2, NDST1, NDST4, NDUFA10, NDUFA11, NDUFA2, NDUFA6, NDUFB5, NDUFB9, NDUFC1, NEU3, NIT2, NME3, NMNAT2, NMNAT3, NMRK1, NNT, NOS2, NPR1, NT5DC4, NT5E, NUDT2, NUDT9, OAT, ODC1, OGT, OLAH, OTC, OXSM, P4HA2, PAFAH2, PANK2, PAPSS1, PARS2, PC, PCYOX1, PDE11A, PDE1A, PDE3B, PDE6G, PDE7A, PDE8B, PDHA1, PDHA2, PDSS1, PEMT, PFKM, PGAP1, PGS1, PHGDH, PHOSPHO2, PIGH, PIGV, PIGX, PIK3CA, PIP5K1C, PIP5KL1, PLA2G10, PLA2G12B, PLA2G2A, PLA2G2C, PLA2G2D, PLA2G2F, PLA2G4A, PLA2G4F, PLCB4, PLCD1, PLCD4, PLCE1, PLCH2, PLD3, PMM1, PNLIPRP1, PNMT, POFUT1, POFUT2, PPAT, PPT1, PPT2, PRDM6, PRDM9, PRDX6, PRODH2, PRPS1, PSAT1, PSTK, PTEN, PTGDS, RCE1, RDH11, RDH8, RGN, RPE, RPEL1, SARS2, SAT1, SAT2, SCLY, SDR16C5, SI, SIRT2, SIRT3, SIRT5, SIRT6, SMPD2, SMPD3, SMPD4, SMYD2, SPHK2, SPTLC3, SQLE, SRD5A1, SRD5A2, SRD5A3, SRR, ST3GAL1, ST6GALNAC2, ST6GALNAC5, ST8SIA5, STT3A, SUCLG1, SULT1E1, SUOX, SUV39H1, SUV39H2, SYNJ2, TH, TK1, TPH2, TPK1, TPMT, TREH, TRNAU1AP, TST, TXNRD3, TYRP1, UAP1L1, UCK1, UCK2, UGCG, UGT1A1, UGT1A5, UGT1A7, UGT2A1, UGT2A3, UGT2B11, UMPS, UPB1, UQCRFS1, UST, VKORC1L1, ZMPSTE24
